Paper: PMC11839968
Source: Rummagene, which extracts columns of genes from supplementary tables. Genes are given as human symbols even where the study used another organism, and not in the table's order.

Column: 12672_2025_1929_MOESM1_ESM.xlsx-Sheet1-CLEC9A
Genes (91): IFITM1 FCGR2B IL2RG SLAMF8 IRF4 TNFRSF1B LY86 FPR1 BLNK LST1 CSRP1 ANXA6 CYBB CKLF CTSB S100A10 GSTP1 PIK3CB C1QA TYROBP ACTG1 CSF1R CASP4 SERPING1 TCF4 TRPV2 SLAMF7 CTSH GBP2 LTB FCN1 REL CBL CD300A RGS2 HCST TNFSF13 FCGR2A CD48 LGALS2 LYZ CARD16 CASP1 FLT3 IL1B SOCS3 CACYBP C1QB C1QC PRDX2 LILRA4 HLA-DOB CTSD AIM2 S100B IL7R LILRB3 TNFSF13B PSTPIP1 CD1C VAV3 EIF4E FCER1G TMSB4X LAIR1 OAS1 IL13RA1 CDK4 IL18 GLRX TAP1 CD1E NFATC2 XCR1 NFKBIZ IFI6 S100A6 NR4A3 PSMC6 CD4 AREG IDO1 IRF7 TAP2 ERAP2 IL3RA PTAFR GZMB IFITM3 RAC2 IRF8
